Gene lists read by software from the paper's tables and supplementary files (Rummagene). Names were converted to human gene symbols, whatever the organism studied; row order is not kept.

Genes (8): KIF12 KIF17 KIF1B KIF1C KIF25 KIF26B KIF3B KIF5C
Column: v1.xml-Table_3-Kinesin

Paper: PMC4038085
